Paper: PMC5534431
Source: Rummagene, which extracts columns of genes from supplementary tables. Genes are given as human symbols even where the study used another organism, and not in the table's order.

Column: 41467_2017_215_MOESM5_ESM.xlsx-Sheet1-Supplementary_Data_4_Key_TFs_significantly_regulating_the_genes_in_Group_1
Caption: To understand cellular processes represented by Groups 1–**4**  Supplementary Data 4
Genes (34): IRF8, RUNX1, ESR1, LMO2, TAL1, PPARG, GATA1, KLF4, SOX2, NANOG, NR1I2, STAT4, WT1, SIN3B, TET1, RNF2, CREM, EP300, PRDM14, RCOR3, YAP1, HOXB4, REST, SUZ12, SMARCA4, MTF2, POU5F1, SPI1, EOMES, NR0B1, ERG, GFI1B, TP53, RARG
